Paper: PMC12880915
Source: Rummagene, which extracts columns of genes from supplementary tables. Genes are given as human symbols even where the study used another organism, and not in the table's order.

Column: 44387_2026_74_MOESM1_ESM.pdf-1-Gene_symbol; 44387_2026_74_MOESM1_ESM.pdf-1-Line_Abbreviation; 44387_2026_74_MOESM1_ESM.pdf-373-Organelles; 44387_2026_74_MOESM1_ESM.pdf-374-LC3B; 44387_2026_74_MOESM1_ESM.pdf-375-Unnamed_1
Genes (16): ACTB, MAP1LC3B, FBL, TJP1, SEC61B, CETN2, ST6GAL1, SLC25A17, TOMM20, MYH10, CTNNB1, DSP, LMNB1, LAMP1, RAB5A, GJA1

Column: 44387_2026_74_MOESM1_ESM.pdf-10-Organelle
Genes (9): CETN2, ACTB, MYH10, CTNNB1, TJP1, FBL, DSP, LMNB1, GJA1

Column: 44387_2026_74_MOESM1_ESM.pdf-11-Unnamed_0
Genes (7): TOMM20, RAB5A, MAP1LC3B, SEC61B, SLC25A17, ST6GAL1, LAMP1

Column: 44387_2026_74_MOESM1_ESM.pdf-68-Line
Genes (6): MYH10, FBL, GJA1, ACTB, TJP1, DSP

Column: 44387_2026_74_MOESM1_ESM.pdf-69-TJP1
Genes (7): TOMM20, ST6GAL1, CETN2, SEC61B, CTNNB1, TJP1, LAMP1

Column: 44387_2026_74_MOESM1_ESM.pdf-70-LAMP1
Genes (7): MYH10, ACTB, SLC25A17, MAP1LC3B, FBL, LAMP1, RAB5A

Column: 44387_2026_74_MOESM1_ESM.pdf-71-FBL
Genes (7): CTNNB1, CETN2, FBL, TJP1, GJA1, SEC61B, DSP

Column: 44387_2026_74_MOESM1_ESM.pdf-72-SEC61B
Genes (6): MAP1LC3B, RAB5A, TOMM20, ST6GAL1, SEC61B, LAMP1

Column: 44387_2026_74_MOESM1_ESM.pdf-73-SLC25A17
Genes (6): DSP, GJA1, FBL, ACTB, SLC25A17, MYH10

Column: 44387_2026_74_MOESM1_ESM.pdf-74-GJA1
Genes (6): CTNNB1, SEC61B, ST6GAL1, TJP1, TOMM20, CETN2

Column: 44387_2026_74_MOESM1_ESM.pdf-75-TOM20
Genes (7): SLC25A17, MAP1LC3B, TOMM20, RAB5A, LAMP1, MYH10, ACTB

Column: 44387_2026_74_MOESM1_ESM.pdf-76-MYH10
Genes (7): CTNNB1, CETN2, FBL, GJA1, MYH10, DSP, TJP1

Column: 44387_2026_74_MOESM1_ESM.pdf-77-CETN2
Genes (7): RAB5A, CETN2, MAP1LC3B, ST6GAL1, TOMM20, SEC61B, LAMP1

Column: 44387_2026_74_MOESM1_ESM.pdf-78-RAB5
Genes (5): SLC25A17, RAB5A, TOMM20, SEC61B, ST6GAL1
